Gene lists read by software from the paper's tables and supplementary files (Rummagene). Names were converted to human gene symbols, whatever the organism studied; row order is not kept.

Genes (6): RUNX2, CEBPA, ANKRD1, TCF7L2, YAP1, TAF5
Column: ijbsv15p0253.nxml--Gene_Symbol
Caption: in BxPC-3 cells after adiponectin treatment for 48h. As a result, a total of **1**  Fold changes of the differentially expressed genes involved in transcriptional complex from microarray dataCEBPAYAP1ANKRD1TCF7L2TAF5RUNX2

Paper: PMC6367542
